Paper: PMC12388568
Gene lists read by software from the paper's tables and supplementary files (Rummagene). Names were converted to human gene symbols, whatever the organism studied; row order is not kept.

Column: microorganisms-13-01795.nxml-Table_2-Gene
Genes (10): CCND1 CLDN1 FABP2 MUC2 MYC OCLN SLC5A1 SLC7A9 STAT3 TP53
